Paper: PMC6504211 (part 2 of 4)
Gene lists read by software from the paper's tables and supplementary files (Rummagene). Names were converted to human gene symbols, whatever the organism studied; row order is not kept.

Column: JEM_20190185_TableS1.xlsx-Table_S9-Unnamed_41
Caption: Tables S1-S9 (XLS)
Genes (54): ANAPC16 ANTKMT BRWD1 CMPK1 COPS3 DMAC2L FAU GPX4 KIAA1191 KLHDC2 MAP4K5 MGST3 NAP1L1 NME3 OCEL1 PABPC1 PFDN5 PIK3R2 RABGAP1L RORA RPL11 RPL27 RPL30 RPL31 RPL32 RPL35A RPL38 RPL39 RPL6 RPL8 RPLP2 RPS10 RPS11 RPS12 RPS15A RPS16 RPS19 RPS24 RPS25 RPS27 RPS28 RPS29 RPS3A SERF1B SF3A2 TMEM14B TXNDC12 TXNRD2 UROS VCF2 YBEY ZCCHC7 ZNF585A ZP3

Column: JEM_20190185_TableS1.xlsx-Table_S9-Unnamed_42
Caption: Tables S1-S9 (XLS)
Genes (48): ABCA12 ADA2 ADAM23 AIF1L APOO ASCC3 BBC3 BEST3 C11orf52 C8orf48 DRC7 ERMN FOXG1 HOXC13 IRX1 ITGB3 JTB KCNE5 KCNK3 KRTAP5-1 MYCL NAPG NUDT15 ONECUT2 OR56B1 PFDN2 POLA1 PPP1R42 ROM1 SDC1 SERPINA10 SETD5 SOX30 SUDS3 TBX1 TENM1 TGM6 THOC2 TIGIT TMEM39A TPD52L3 TRIM9 TSPAN4 TSPYL6 USP51 WBP2 XKR6 ZNF768

Column: JEM_20190185_TableS1.xlsx-Table_S9-Unnamed_43
Caption: Tables S1-S9 (XLS)
Genes (76): ACAP1 ACIN1 AP1G2 ARFGAP1 ARHGEF1 ARRDC1 ARRDC2 ATG13 ATP13A1 BTN3A2 CCS CD99L2 CIC CLN3 CNOT3 CNOT4 CORO1A CRAMP1 CRTC2 CSNK1G2 DDX23 DGKD DHX16 DLGAP4 EGLN2 ERCC5 EXOC3 FAM234A GBA2 GOLGA1 GPAA1 GPATCH3 GTF3C1 HDAC7 ITPKB KHNYN KIF13B MAN2B1 MAPK8IP3 MGAT4B MGRN1 MIGA2 MRTFA NAA60 NADSYN1 NELFB NISCH NPLOC4 PNKP PNPLA6 POLDIP3 PPP2R5D PYGB RASGRP2 RHOT2 RNF44 RNH1 RPS6KA4 SDF4 SERTAD2 SETDB1 SLC35H1 SRRT STARD3 STRN4 SURF4 TAOK2 TBC1D20 TBC1D2B TRAPPC12 TRAPPC9 USF2 USP34 VPS52 ZBTB17 ZNF524

Column: JEM_20190185_TableS1.xlsx-Table_S9-Unnamed_44
Caption: Tables S1-S9 (XLS)
Genes (18): BUB1B CCNB1 CDC25A CDCA3 CENPE CENPW CKAP2L EXO1 HJURP KIF14 KIF15 KIF20A KIF2C MCM10 NUF2 POLE2 POLQ SLC27A2

Column: JEM_20190185_TableS1.xlsx-Table_S9-Unnamed_45
Caption: Tables S1-S9 (XLS)
Genes (65): AARSD1 AVEN BOLA3 BYSL C1QBP CAD CCDC106 CTPS1 DFFA DOLK EEF1AKMT1 EIF2AK3 EIF5B EXD2 FAHD2B FAM3C GCN1 GLMN GLS GPX7 GTF2H4 HLTF HSPE1 IMP4 IMPDH2 IPO4 ITGB3BP LAS1L LSM5 MAGEH1 MPHOSPH9 MRPL40 MRPS24 NARS2 NAXE NDUFAF2 NDUFAF4 NFE2L3 NOP58 NOPCHAP1 NUBPL NUDCD2 PCCA PDIK1L PPRC1 PXMP2 RAD51C RITA1 RPAP1 RPL23A RPL3 RWDD2A SEH1L SETBP1 SLC5A6 TAF1A TIMM44 TMEM41A TMEM97 TRIM32 UQCC2 ZDHHC23 ZNF260 ZNF544 ZNF696

Column: JEM_20190185_TableS1.xlsx-Table_S9-Unnamed_46
Caption: Tables S1-S9 (XLS)
Genes (41): BAZ1A BCL3 CARD6 CLEC12A CPEB4 CSTA DRAM1 EIF4E3 FCER1G FES GNB2 HK3 HSPA6 LAMP2 LILRA2 LILRB3 LRRC25 MARCKS MCTP1 MNDA NCF1 NFKBIA NLRC4 NLRP3 NTSR1 PILRA PLAUR PLIN3 POLR2J3 RAB20 RASGRP4 SERPINB1 SIGLEC9 SLC22A17 SLC36A1 STK3 STX11 TBC1D8 TMEM154 VASP VPS9D1

Column: JEM_20190185_TableS1.xlsx-Table_S9-Unnamed_47
Caption: Tables S1-S9 (XLS)
Genes (33): ANO6 ARHGAP21 C19orf33 CCDC9B CD151 CD9 CDKN1A CLIP2 ENKUR FNBP1L GFI1B H2AC8 H2BC11 H3C10 H3C14 H3C7 LIMS1 LMNA MAP3K7CL MAX MGLL NCKAP1 NFIB OXTR PLA2G12A PLAAT1 RAB27B RUFY1 SYNM TAX1BP3 THBS1 ZNF185 ZNF385D

Column: JEM_20190185_TableS1.xlsx-Table_S9-Unnamed_48
Caption: Tables S1-S9 (XLS)
Genes (27): ATF7IP2 BAG3 BCAS4 C12orf57 CD8B CLYBL CRIP2 DMAC1 FAM171A1 FBLN5 FBXL16 GCSAM HSD17B8 LRIG1 PDE6B PKIA POLR1E PVRIG SIDT1 SPAG16 USP36 ZFP82 ZNF30 ZNF525 ZNF548 ZNF549 ZNF550

Column: JEM_20190185_TableS1.xlsx-Table_S9-Unnamed_49
Caption: Tables S1-S9 (XLS)
Genes (28): APOBEC3H CCNF CDCA2 CDCA8 CENPF DSCC1 ERCC6L EZH2 FANCI FBXO5 FEN1 GMNN MAD2L1 MCM2 MTFR2 NDC80 OIP5 PRR11 PSAT1 RAD51AP1 SGO1 SGO2 SMC2 TIMELESS TIPIN TROAP UBE2T UCK2

Column: JEM_20190185_TableS1.xlsx-Table_S9-Unnamed_50
Caption: Tables S1-S9 (XLS)
Genes (53): AGPS BRAT1 C14orf93 C2CD5 C5orf15 CHMP6 CMTM7 COASY CPT2 CUEDC2 DAGLB DERL2 DHRS1 EDEM1 ELK1 ELOC ERLIN2 ETFB GSTK1 GTF2E2 GUSB KLF13 MGME1 MSH3 MVB12A MYPOP NCKAP1L NDUFA7 NDUFAF7 NEDD8 PER2 PSMB10 PSMD2 RPS9 RRAS SAFB SCAND1 SLC25A20 SMUG1 SNAPIN STING1 SUCLG1 SUOX TBL2 TIMMDC1 TMED1 TSPAN17 TTI2 UBE2L3 VPS16 VPS26B WRNIP1 ZDHHC13

Column: JEM_20190185_TableS1.xlsx-Table_S9-Unnamed_51
Caption: Tables S1-S9 (XLS)
Genes (17): ACSL6 ALDH5A1 BPGM CTSE FLCN GYPA HEMGN HEPACAM2 RAD23A RFESD RHD RPIA SPTB TFDP2 TMEM158 TSPAN7 USP12

Column: JEM_20190185_TableS1.xlsx-Table_S9-Unnamed_52
Caption: Tables S1-S9 (XLS)
Genes (25): AGMAT BCKDHB CAMK4 CDR2 CEP41 DACT1 DUSP14 EPHA1 FLT3LG GALNT12 GPA33 IFT38 IL21R IL23A LBH PLEKHB1 RCAN3 RTKN2 SCML1 SIRPG SOX8 TMEM18 VSIG1 ZNF485 ZNF69

Column: JEM_20190185_TableS1.xlsx-Table_S9-Unnamed_53
Caption: Tables S1-S9 (XLS)
Genes (150): ACO2 ALKBH5 ANAPC11 ANAPC5 AP3M1 AQR ARFGAP2 ARL6IP4 ATP5IF1 ATP5ME ATP5MG ATP5PO ATP6V1F CALM1 CDK9 CERS2 CFDP1 CIAO2B CLEC16A CLPTM1L CLTA COA5 COG3 COMMD3 COMT COX4I1 CS CSNK2A1 CYB561D2 CYC1 DCLRE1C DDRGK1 DPM3 DUSP23 DUSP28 DYNLL2 EIF4ENIF1 EIF6 EMC4 EMC6 EMP3 ERN1 EVI5L FAF2 FBXL15 FNTB G6PC3 GLG1 GLT8D1 GNPTG GPKOW HDAC1 HDAC3 HENMT1 HSD17B4 IDH3B INO80C INTS10 IQGAP2 KCNK6 KLHL36 MAN2B2 MED29 MED6 MRGBP MRPL17 MRPS18A MRPS22 MTF2 NAA10 NAA38 NDUFA10 NDUFA11 NDUFB10 NDUFB7 NDUFS6 NDUFS7 NOMO2 NUDT3 NUP62 PABPN1 PBX3 PDXK PITPNB PKP4 POLE4 POLR2B POLR2G PPM1G PPP1CC PRDX1 PRKCSH PRPSAP1 PSMD8 PTRH2 R3HCC1 RABEPK RARS1 RCAN1 RDH11 RNF115 RPL36AL RPP21 RPS19BP1 RRP36 RSL24D1 RWDD4 SCAP SERPINB6 SF3B2 SF3B5 SGPL1 SLC25A3 SLC37A1 SLC61A1 SND1 SNRPB2 SNRPG SNX17 SPHK2 SRPRA SSR2 SYVN1 TBC1D22A TBCE TBP TFCP2 TMED9 TMEM141 TMEM230 TMEM258 TRAK1 TRAM1 TRAPPC2 TRAPPC3 TRIM24 TRUB2 TTC13 U2AF2 UBXN2A UQCRHL UQCRQ USP39 VDAC2 VDAC3 VGLL4 VIRMA VKORC1 XPNPEP1 ZFAND2A

Column: JEM_20190185_TableS1.xlsx-Table_S9-Unnamed_54
Caption: Tables S1-S9 (XLS)
Genes (47): ABCC5 AHCTF1 AKIRIN1 ARAP1 ARHGAP25 CASC3 CDK19 CIRSR CREBBP CTDSP2 ELL FHIP1B GABARAPL1 HSPBAP1 KATNIP KMT2C KMT5B LAMTOR4 LST1 LYST MAP3K3 MAST3 MBP MKLN1 MKNK2 NEDD9 NSFL1C OSBPL2 PARVG PPFIA1 RBM5 RRP12 RSRP1 RXRA SP1 SSH3 STARD10 TP53INP1 TP53INP2 UBE2B UPF1 VPS8 WTAP WWC3 ZNF20 ZNF350 ZXDC

Column: JEM_20190185_TableS1.xlsx-Table_S9-Unnamed_55
Caption: Tables S1-S9 (XLS)
Genes (93): ANKRD12 ARB2A ARID4A ARK2N ATP7A BECN1 BICRAL BKGD BLOC1S6 C6orf62 CALCOCO2 CHD1 CLASP1 CLK1 CLK4 CNOT8 CXorf38 CYTIP DCAF11 DCP2 DCTN4 DDX59 DOCK8 DR1 ELOVL5 EP300 EXOC1 FBXL3 FLI1 GALNT10 GNG2 HERPUD2 IER2 INTS3 ITPR2 KDM3B KDM6A KMT2E KPNB1 KRCC1 LCOR LRRFIP1 MTPN NAB1 NCOA6 NFYC NIN NIPBL NSD3 NUP153 OSBPL11 PAN3 PCF11 PCMTD1 PHF3 PTP4A1 RAB18 RAB21 RFFL RLF RNF38 SENP2 SENP6 SERINC3 SETX SLC35E3 SLU7 SMNDC1 SNAP29 SNRK SP3 SPAST SPG11 STAG2 STK38L SYNJ1 TAF7 THAP6 TLE4 TM9SF4 TOX4 TRAPPC6B TRAPPC8 TXNRD1 UNKL UPF2 VCPIP1 WIPF2 YY1 ZFX ZMYM2 ZNF189 ZNF394

Column: JEM_20190185_TableS1.xlsx-Table_S9-Unnamed_56
Caption: Tables S1-S9 (XLS)
Genes (92): AATF ADAP1 AGO1 AHCYL1 ALS2 ANKRD17 ARCN1 ARPP19 ATXN2 BCKDHA BLTP2 BTBD7 CAMLG CASP2 CDC50A CHCHD5 CIB1 CNOT1 CNOT10 CNOT6 COX5B CPSF2 CWF19L1 DCAF7 DCTN5 DDX41 DDX42 DOCK2 DPF2 DRAM2 DVL3 EFTUD2 EIF4E2 FADS1 FAM156A FASTKD5 FNBP1 FRMD8 GIGYF2 GNL3L GOLGB1 HERC1 ILRUN INTS4 IPCEF1 KARS1 KBTBD4 KCTD10 NFIC PAFAH1B1 PARL PDCD6IP PEX16 PEX19 PIGS PPP1R7 PSMB1 PTPRA RABGAP1 RBSN RIC8A RTL8C SAP130 SCAF4 SEC24C SLC30A7 SLC35D2 SLC9A6 SLF2 SMG5 SRRM1 SUGP1 SUMO3 SYS1 TBCB TMED2 TMX1 TNPO2 TPI1 TPR TUBGCP2 UBE2I UBXN1 VAMP4 VPS18 VPS33B VPS41 WDR48 ZCCHC17 ZFP91 ZNF564 ZZEF1

Column: JEM_20190185_TableS1.xlsx-Table_S9-Unnamed_57
Caption: Tables S1-S9 (XLS)
Genes (81): ACBD3 ARGLU1 ASNSD1 ATRAID BBX BRD7 BRD8 CGGBP1 CIAO1 CSNK1G3 CTDSPL2 CTR9 DCAF5 DDX5 DENR DMTF1 EDRF1 EIF2S3 EML4 EWSR1 FBXO34 FBXW7 FOXJ3 HDAC2 HECTD1 HERPUD1 HMGN4 HPS3 ING1 KLHL28 KLHL9 LTN1 MCFD2 MCM9 MED1 MKKS MKRN2 MTMR9 MYNN N4BP2L1 NCOA3 NIPBL NRIP1 OMA1 OXR1 PDS5B PIK3R4 PLPBP POLR2C POLR3GL PPIG PPM1D PRPF38B RAB28 RAB9A RASA1 REEP5 RIMOC1 RINL SCAF8 SLTM SMAD4 SMARCA2 SMARCA5 SRSF1 STAM STK26 SUZ12 TIGD7 TM9SF3 USP1 UVRAG ZMYND8 ZNF277 ZNF384 ZNF518A ZNF669 ZNF700 ZRANB2 ZSCAN16 ZSCAN32

Column: JEM_20190185_TableS1.xlsx-Table_S9-Unnamed_58
Caption: Tables S1-S9 (XLS)
Genes (50): ANG ATL3 BCKDK C3AR1 CALML4 CAPG CD14 CD300C CIDEB CTSD DEDD2 DUSP3 EMILIN2 EPN1 EXT1 FADD FBXL20 FCN1 FLCN GABARAP GALK1 GAPT GRAMD1A IFI30 IKBKG IL4R MAP3K6 MARCO MOB3A NACC2 NAPRT NIBAN2 OSGIN1 PPM1M RAB32 SERPINB2 SIPA1L1 SLC26A6 SLC43A2 SLC9A1 SMARCD3 ST3GAL2 TBC1D2 TNFRSF1B TNFSF13 TP53I3 TPD52L2 TRPV4 TSPO UPP1

Column: JEM_20190185_TableS1.xlsx-Table_S9-Unnamed_59
Caption: Tables S1-S9 (XLS)
Genes (74): ALDH6A1 AMMECR1 ARHGAP12 ARID5B ATMIN CAND1 CBR4 CCDC43 CCT7 CD47 CDC14A CEBPZ CHM CHORDC1 CILK1 CNOT7 CSTF3 CZIB DCAF16 DHX15 DLAT ESF1 FAM133B GANAB GOLT1B GOPC GORAB GTF3C3 HELQ IARS2 IBTK INTS2 KLHL20 KRIT1 L3MBTL3 LPXN LRRC8C M6PR MSH6 MSMO1 MTIF2 MTRR NCBP2 NMD3 NSUN2 NUP160 ORMDL1 OTUD4 PDE12 PDE4D PIGC PIGN PPHLN1 PRRC1 RAB29 RCN2 RNGTT RXYLT1 SEC22C SGPP1 SLC33A1 SLC35A3 SNX4 SRP72 SRSF7 TCEAL8 TES TEX30 TGFBRAP1 TRMT13 TXNDC15 UBE2N ZNF195 ZNF7

Column: JEM_20190185_TableS1.xlsx-Table_S9-Unnamed_60
Caption: Tables S1-S9 (XLS)
Genes (34): ACSL5 ASMTL ATP5PB BORCS6 BRD2 CDC37 COPRS CRIP1 DUS2 FAM50A GMDS HADHA HPS6 HSPA5 IFI27L2 MED22 MPDU1 PEX16 PIAS3 PIN1 POLR2F PPP1R35 PSMB7 PSMD5 RASAL3 RXRB SLC2A8 SNRPB STAMBP TMEM187 TMEM205 TSPAN31 YWHAG ZGPAT

Column: JEM_20190185_TableS1.xlsx-Table_S9-Unnamed_61
Caption: Tables S1-S9 (XLS)
Genes (32): ADARB1 B3GNT6 CLEC2D DPH5 ETS1 EVL FBL FBXO31 FBXO32 GIMAP5 GNPDA2 GSPT2 GTPBP3 HNRNPDL LAX1 MAP4K1 MTRFR NOP53 POLR3H PPP3CC PRMT6 PTPRCAP RPL13 RPL13A RRAS2 TAMM41 THEM6 TMEM14A TRIB2 TSEN2 VEGFB WDR74

Column: JEM_20190185_TableS1.xlsx-Table_S9-Unnamed_62
Caption: Tables S1-S9 (XLS)
Genes (167): ACP3 ACTR1A AGO4 ALDH3B1 AMPH ANXA1 AP3S2 APOBR ARF5 ARHGAP26 ARHGAP30 ARHGEF11 ATOSB ATP13A3 ATXN7L3 BCORL1 BLOC1S1 C9orf72 CAP1 CAPN1 CAPZB CARS1 CAT CD300LF CDC123 CDC42EP4 CDKN2C CDKN2D CHD7 CHKA COQ2 COQ8B CORO2A CPNE1 CPNE3 CTSA CUX1 CYB5R1 CYB5R3 CYBC1 DBNL DCTN2 DEDD DENND10 DENND1A DNM2 DPYD FAM20C FAM217B G6PD GAPDH GBGT1 GLRX GLTP GMIP GPSM3 GRK6 GSN HRH2 HYAL2 IL2RG IMPDH1 IRAK4 KCTD2 KDM4B KIAA0930 KPNA4 LRPAP1 LSP1 LTBR MACROH2A1 MAP1S MAP3K5 MBD6 MED12 METRNL MFN2 MIIP MLF2 MLX MOSPD3 MSN MSRA MTMR6 MYADM MYH9 MYL6 NCF2 NCKAP5L NFKBIB NME8 ORAI2 OTUD1 PAM PGAP6 PHYKPL PICALM PJA2 PKM PLD1 PLEC PLEKHM1 PLEKHO2 PLP2 PNRC1 PPP1R12A PPP1R15A PPP1R21 PREX1 PTPN6 RAB1B RAB38 RAB3D RAB4B RAB5C RARA RASGEF1A RASSF2 RGS19 RHBDD2 RIN3 RIPK3 RNF135 RTN2 RUNX1 S1PR4 SEMA4B SERTAD3 SH2B2 SH3BP5L SH3PXD2B SHISA5 SIRPB2 SLC16A5 SLC9A8 SSH1 STEAP3 SUMF1 SYK TADA3 TALDO1 TANK TESK2 TGFBR1 TIMP1 TIMP2 TK2 TLN1 TMBIM1 TMEM119 TMEM127 TMEM255B TMLHE TNIP1 TNPO3 TOR4A TSC22D3 TWF2 UBA1 ULK1 VOPP1 WAS WDR13 XRN2 ZDHHC12 ZDHHC17 ZNF213

Column: JEM_20190185_TableS1.xlsx-Table_S9-Unnamed_63
Caption: Tables S1-S9 (XLS)
Genes (96): ACER3 ACVR1B ADAM9 AGTPBP1 AMPD3 ANO10 ARHGAP24 ASPH ATP11B ATP8B4 BAZ1A C1orf162 CAPN3 CBS CCAR2 CD82 CDC42EP3 CMTM4 CNIH4 CSGALNACT2 CYP19A1 CYYR1 DDIAS DENND2C DHCR7 DNAJC5 DNASE1L1 DOK3 ERI1 ERLIN1 EXOC6 F12 FAM20A FFAR3 FGD4 FGR GAS7 GBA1 GGT1 GLUL GM2A GPER1 IDNK IL1RAP ITPKC KIF1B KIF3C LDHA LDLR LMTK2 MAP2K6 MAP3K20 MEF2A METTL9 MILR1 MSL3 MXD3 NBEAL2 NQO2 OTULINL P2RX1 PDGFC PDSS1 PEAK3 PECR PLB1 PLEKHG1 POR PPP1R3B PPP4R2 QSOX1 QTMAN RAB27A RBMS1 SCPEP1 SDHAF3 SGMS2 SH3GLB1 SIRT5 SLC25A40 SLC37A3 SORT1 SPTLC2 ST6GALNAC3 STOM STXBP2 TIPARP TMEM165 TMLHE TOM1 TPST1 TSPO VWA5A WIPI1 ZDHHC20 ZNF366

Column: JEM_20190185_TableS1.xlsx-Table_S9-Unnamed_64
Caption: Tables S1-S9 (XLS)
Genes (118): ACAT1 ACVR1 ADI1 AHCY ALDH1A1 ALG13 ALYREF AP1S1 APH1A ARMCX6 ATP1B3 ATP2A2 ATP5F1A ATP5ME ATP6V1G1 BRK1 CALR CANX CASP7 CCDC51 CNST DDOST DERPC DLG4 DNAJB9 DNASE2 DPY19L1 EEF1A1 EIF2B2 EIF4A1 EIF4A2 EIF4H FMNL2 G3BP2 GFPT1 GNPDA1 GPR137B GSDME H2AJ HIGD1A HNRNPF HSPD1 IDE IFTAP IKZF5 KDELR2 LIPA LRR1 LRRC8D LSM1 LYPLAL1 MAN1A2 MAN2A1 MED4 MORF4L2 MRPL12 MTMR12 NDFIP1 NDUFB5 NFKBIE NIPSNAP3A NREP NUDT16L1 PCBD1 PCCB PDIA5 PDIA6 PEPD PHF5A PIGM PIGY PLAAT3 PLIN2 PNMA1 POFUT1 PPIB PRDX4 PTPN2 PYCR2 RCN1 RDH10 RIDA RPA3 RPL34 RPRD1A RPS21 RPS27L RWDD3 SDHC SELENOS SLC25A5 SLC2A9 SLC30A5 SLC39A3 SLC3A2 SLC43A3 SLC9A9 SMARCA4 SMS SRD5A1 SRI SRSF2 SSR4 STIP1 STN1 STRAP SUGT1 SUSD1 TARS1 TIMM23 TMEM69 TMEM9B TRMT112 TUFM UTP6 XYLT2 ZFY ZNF280D

Column: JEM_20190185_TableS1.xlsx-Table_S9-Unnamed_65
Caption: Tables S1-S9 (XLS)
Genes (100): ABHD14B ALKBH8 ARMCX5 BCL11A BCL9L BPHL CAAP1 CAMK2N1 CARNS1 CCNB1IP1 CD1C CFAP36 CHD6 CNNM3 CRY1 CYCS DBP DDX24 DDX51 EDARADD ELOVL4 FAM50B FBXO4 FCGBP GNG7 HOXB2 ILF3 KAT6B KLHDC1 KRT73 LARGE1 LAT LDLRAP1 LGR6 LIMA1 LIME1 LZTFL1 MALT1 MB21D2 MBLAC2 MXD4 MYO9A NAALADL1 NEIL2 NIPA1 NIPAL3 NR3C2 OSGEPL1 PCED1B PIGP PITPNC1 PKD1 PLEKHA5 PPP1R16B PRKX PRXL2A PTER PYGO2 RAD17 RECK RFTN1 RFX7 RHOF RNF144A RORC RPL32 RPL37 RSAD1 RTL10 SEMA4F SESN1 SGK1 SLC25A15 SMIM11 SNRPN TAF9B TBC1D31 TCF3 TLE5 TMEM134 TMEM8B TOMM20 TOX TSHZ2 TUBGCP5 UBE2Q2 UPF3A UST YES1 ZFP3 ZNF124 ZNF17 ZNF235 ZNF239 ZNF26 ZNF420 ZNF439 ZNF551 ZNF626 ZNF91

Column: JEM_20190185_TableS1.xlsx-Table_S9-Unnamed_66
Caption: Tables S1-S9 (XLS)
Genes (57): ACACB ACCS ALOX15 ANKRD36B ANO9 ARHGAP33 CACNG6 CCL23 CCR3 CLC CRYZL1 CUL9 CYP4F12 ECHDC2 ENO2 ENO3 ERMARD FCRL3 GABBR1 GATA2 GGT7 GOLGA8A GPSM1 HMBOX1 IDUA IGSF9B IL11RA KLHL27 LINS1 MS4A2 MST1 OLIG1 OLIG2 PARP15 PATJ PGM5 PMP22 PNMA3 PNN PPP1R3E PRSS33 PTGDR2 PTGR3 PYROXD2 RAB12 RHOBTB3 ROBO3 SFI1 SLC26A11 SLC29A1 SLC45A3 SMPD3 SUGP2 TPM2 TSPOAP1 ZNF500 ZNF589

Column: JEM_20190185_TableS1.xlsx-Table_S9-Unnamed_68
Caption: Tables S1-S9 (XLS)
Genes (81): ABCG1 ABHD3 ACSL3 ADAM8 AKAP13 ARHGAP27 ARSA ATG2A ATP6V0A1 BAZ2B BCLAF3 BTN2A1 CBFA2T3 CD300A CPEB3 CTBP2 CUEDC1 DDIT3 DGLUCY DMXL2 ECE1 EFEMP2 EPHB1 EVI2A FAM174A FAS FGD3 FMNL1 HERC3 HEY1 IQSEC1 IRF1 ITGAX ITPK1 KIAA0319 KIAA0319L KLF6 LPIN2 MAN2A2 MICAL1 MPPE1 MYO1F NADK NBPF1 NHSL2 NOTCH1 NPEPL1 OSGIN2 OXER1 PELI2 PIGB PLAGL1 PRAM1 PRMT2IP PSTPIP1 PTP4A3 PTPRN2 RAB24 RCBTB2 RELB RERE RHOT1 RICTOR RNF135 RNF19B SCLT1 SEMA4D SLC12A9 SNX6 SOFU1 SPP1 ST8SIA4 TFE3 TFEB TMEM234 TNFAIP2 TNNI2 VMP1 YIPF3 ZFYVE16 ZNF333

Column: JEM_20190185_TableS1.xlsx-Table_S9-Unnamed_69
Caption: Tables S1-S9 (XLS)
Genes (56): ADM APOL1 ARL5B ASPHD2 BAMBI CASP4 CD274 CDK5RAP2 CEACAM3 CLEC6A CSF2RB CTSC DISC1 EPG5 FFAR2 GCH1 GSDMD H2AC18 H2AC20 H2AC21 H2AJ H2BC12 H2BC21 H2BC5 H3C4 H4C5 H4C8 HINT3 HSPA1B IGF2BP3 IL1RN IRAK2 JAK2 KCNJ15 KCNJ2 KIF1B LACTB LIMK2 LPCAT2 MAP3K20 MCTP1 MLKL MTHFD2 MYBPC3 NOD2 PSG9 RPA4 SIAE SIGLEC5 SKIL SLC26A8 SNX20 SOD2 TAP2 WSB1 ZMYND15

Column: JEM_20190185_TableS1.xlsx-Table_S9-Unnamed_70
Caption: Tables S1-S9 (XLS)
Genes (85): ACP1 ADNP ADNP2 AKAP8 ALDH9A1 ANGEL2 ARHGEF7 ARID2 ARIH2 ATG16L1 ATP2C1 BLCAP BORCS7 BTAF1 CASP8AP2 CBFB CCNC CDAN1 CERK CNOT2 CREBZF DENND4C DHPS DHX32 FAM107B FAM76B GID8 GLUD1 GOLGA4 HCST ICE1 IL10RA INO80 INPP4B INTS11 KIF21A LYPD2 MAP3K12 MCRS1 N4BP2L2 NHERF1 OPA1 P3H1 PCM1 PCMTD2 PCNX4 PEX5 PHF20 PIK3R1 PITRM1 POC5 PPP2R5E PRMT9 RABEP1 RALGAPA1 RANBP6 RAP2A RAPGEF1 RECQL RETREG3 RPS6KB1 SETDB2 SHLD1 SLC35B2 SLC46A3 SMARCC1 SNAPC2 SNU13 SPIRE1 ST8SIA1 STIM2 TATDN2 TDG THAP11 TMEM41B TSPAN32 TTPAL USP24 USP7 WDR70 YTHDF2 ZBED4 ZBTB33 ZNF317 ZNF419

Column: JEM_20190185_TableS1.xlsx-Table_S9-Unnamed_71
Caption: Tables S1-S9 (XLS)
Genes (62): ACD ADRB2 AGPAT4 AHCYL2 AKT1 ALOX15 ANGPTL6 ARHGAP10 ATP5F1D BMF CABIN1 CALCOCO1 CALHM2 CAMK1D CAPN12 CBX7 CD74 COQ8A CORO1B CYP2S1 DOK2 DPP7 ENG EPHB6 FAAH FCHO1 GALNT6 GHDC H1-10 INF2 JOSD2 LFNG MAN2C1 MVB12B NAGLU NAGPA NAPSA ORAI1 PDZD4 PFKL PRMT2 PWWP2B RASSF1 SELENON SF3A1 SH3GLB2 SIGIRR SIN3B SLA2 SLC66A3 SMARCC2 SPTAN1 TAB1 TBCD TMEM80 TNFSF12 WDR5 WDR81 YPEL1 ZNF266 ZNF324 ZNF362

Column: JEM_20190185_TableS1.xlsx-Table_S9-Unnamed_72
Caption: Tables S1-S9 (XLS)
Genes (94): ALG6 ANKRD10 ANKRD49 APIP APOBEC3G ATP1B3 AUP1 BBS10 BPTF BRF2 CCAR1 CCDC112 CCDC59 CCDC71 CCNT2 CDV3 CITED2 CLK2 CREB3L2 CTCF DHX29 DNAJC14 DPY30 DSTYK DUSP11 EXOSC7 FKBP3 FRG1 FYTTD1 GOLIM4 GTF2F1 HARS2 HAX1 HMGN5 HNRNPC HPS5 IK IWS1 JAK1 KCTD9 LDAF1 LLPH LMAN2L MALSU1 MED26 METTL4 MGAT2 MICU2 MTHFR NET1 NKAPD1 POLR2C PRDM1 PSMA3 PUM1 PURB PUS7L RACK1 RBM25 RBM4 RNF122 RSF1 S100PBP SAR1A SEC61A1 SKP2 SLC25A14 SLC5A3 SLC7A6OS SLF1 SMIM7 SOCS4 SON STX8 TENT4B TERF1 TIPRL TMEM126B TMEM175 TOB1 TOP3B TRADD UBE2D2 UBN2 UFC1 USP48 VMA12 WDR45B WHAMM ZBED5 ZCCHC9 ZNF224 ZNF468 ZNF830

Column: JEM_20190185_TableS1.xlsx-Table_S9-Unnamed_73
Caption: Tables S1-S9 (XLS)
Genes (73): ADCY4 ANKFY1 APBB3 ATG10 BIN3 CCDC88B CDK5RAP3 CELF6 CLDN15 CLEC12B CLEC18C CLEC1A CLHC1 CLTCL1 COL7A1 CRACR2B CSDE1 CTSK CXCL14 DDX17 DHRS12 DHX34 ERP44 FAM209B GCNA GDPD3 GRIPAP1 HLA-C HTR3B KIAA0319L KLF6 KMT2C LPAR2 LRCH4 LRRC37B MAPK13 MEF2B MIA3 MX2 NEDD9 NFXL1 NXNL1 OGA OMG PAQR6 PDK1 PHLPP1 PPP1R14B RAPGEF1 RDH5 RFLNB RHOB RTN3 SEC61A2 SF1 SIRT7 SLC16A5 SPACDR SSR2 TBC1D3C THBS3 TNFRSF12A TRIM14 TTLL3 TUFT1 USP32 VAPA VPS13B VSIG8 WNK1 ZFC3H1 ZNF292 ZNF516

Column: JEM_20190185_TableS1.xlsx-Table_S9-Unnamed_74
Caption: Tables S1-S9 (XLS)
Genes (34): ATF1 BCAS2 C11orf58 CLEC2D CLTC DNAJC10 DPP4 EIF1AX EIF3A GTF3C6 HDAC9 HIKESHI HMGB1 HS2ST1 KLHL7 MED21 MIGA1 MRPL47 NR2C1 PABPC3 PTPN2 RECQL RIOX2 SNRPE SRSF10 TAF4B TBC1D9 TCP1 TMEM267 UTP11 ZBTB41 ZNF430 ZNF679 ZNF75A

Column: JEM_20190185_TableS1.xlsx-Table_S9-Unnamed_75
Caption: Tables S1-S9 (XLS)
Genes (83): AAMDC ADPRH ADPRS ANKDD1A ANKFY1 AP3B1 ASCL2 ASH2L ATOX1 ATP6V1E1 BAK1 BICRA BLVRA C5 CCDC69 CCP110 CDC40 CDS2 CMTM7 COPG1 CTSC DCUN1D3 DECR1 DENND1B DERA DIAPH2 DNAJA1 DNAJC13 DYNC1LI2 EGR1 EIF4G3 FAM111A GIMAP4 GLMP GSR HMGCL INPPL1 KATNB1 LAMP1 LAMTOR2 LGALS1 MED8 MICA MICB MRPL44 MT1F MXRA7 NMRK1 NPC2 NSF PLEK POLD3 PSMB8 PSME3IP1 RRAGC SCAND1 SCARB2 SCNM1 SERTAD1 SLC17A5 SLC25A11 SLC27A3 SLC39A11 SLC3A2 SLFN12 SMCO4 SNTB1 SNX6 SOS1 STK24 TICAM2 TM9SF1 TNFRSF14 TNK2 TRABD TRIP6 UBA7 VPS26C VPS39 WDFY1 ZFYVE26 ZNF672 ZNF839

Column: JEM_20190185_TableS1.xlsx-Table_S9-Unnamed_76
Caption: Tables S1-S9 (XLS)
Genes (48): ACTN4 ADAP2 AIF1 AOAH APLP2 ASGR2 BCAT1 BCL2L2 CATSPER1 CCNY CCR2 CD302 CD36 CD68 CEBPA COTL1 CRTAP DUSP6 EVI2A FBN2 FLVCR2 FXYD6 GAA GLB1 GLIPR1 IGFBP7 ITPRIPL2 KCTD12 LRMDA LST1 MACROH2A1 MAFB MAPKAPK3 MGST2 MS4A6A RNASE4 S100Z SIDT2 SLC22A16 SLC24A4 SLITRK4 SPTSSA STAB1 TMEM144 TNFRSF8 TTYH3 UNC119 ZMIZ1

Column: JEM_20190185_TableS1.xlsx-Table_S9-Unnamed_77
Caption: Tables S1-S9 (XLS)
Genes (63): ABCC5 AGFG1 AMD1 ARFGEF1 ARHGAP24 ARL6IP6 BMP2K CAMK1D CCDC126 CCNG2 CREB1 CSNK1A1 CWC25 CXCR4 DDX59 DHTKD1 DICER1 FBXO11 GATAD2B HSD17B12 IVNS1ABP KIF5B KLF6 LMO4 LPP MAN1A1 NDE1 NR3C1 NRDE2 P4HA1 PAK2 PAPSS1 PCSK5 PIAS1 PIAS4 PIGX PRKCB PRPF40A RABGEF1 RCSD1 RHOQ RMI1 RUNX2 SERINC3 SGK3 SIAH1 SLC71A1 SQSTM1 STRN3 STX6 TMBIM6 TNPO1 TRIM23 TSNAX TTC32 UBA3 USP4 VEZF1 VHL WDFY2 WWP2 ZC3H18 ZMAT5

Column: JEM_20190185_TableS1.xlsx-Table_S9-Unnamed_78
Caption: Tables S1-S9 (XLS)
Genes (70): ABI2 ADA AKIP1 BCDIN3D BET1L BTG3 BTLA C19orf12 CCDC102A CHN1 CNPY2 COMMD7 DNAJC9 DYNLT2B EEF2K ELP6 ERI3 GADD45GIP1 HACL2 HEG1 HGH1 HIRIP3 IARS1 IL32 ITGB7 ITPR3 KCTD17 KIF20B LGMN LRR1 LSM4 MAF MARS2 MEI1 MRPL55 MRPS23 MRPS26 NCAPD3 NDFIP2 NICN1 NT5C3B NUDT1 PAAF1 PACSIN1 PDCD2L PFAS PNO1 POLR3K POMGNT1 PPIE PRIM1 PRKDC QDPR RNASEH2A RNFT2 RUNX3 SARS2 SAYSD1 SELENOS SFXN1 SLAMF1 SLAMF6 SLC25A23 SMARCB1 SNRNP25 STMN1 TCEAL4 TRIM68 TYSND1 WDR46

Column: JEM_20190185_TableS1.xlsx-Table_S9-Unnamed_79
Caption: Tables S1-S9 (XLS)
Genes (90): ACAD10 ACTR5 AMMECR1L ANAPC7 ASPSCR1 ATL2 C19orf25 C2CD2 CCDC136 CHCHD7 CLCN6 CRELD1 CTC1 DDX55 DDX56 DGCR8 DNAJC30 EID3 ERCC3 ERP27 EXOSC10 GALT GARRE1 HDHD3 HIC2 HIP1R IFT38 INPP5B KLF12 KYAT1 LRRC45 LSS LZTR1 MCM7 MDC1 METTL26 MFGE8 MRE11 MTA1 NAPB NAT9 NFATC3 NMT1 OFD1 OSBPL7 P2RY11 PCNT PCSK7 PFKP PIDD1 PLCXD1 POLG2 POLRMT PRR3 RABL2A RABL2B RASSF7 RCCD1 RDH13 RFXAP RGS12 RPAP2 RPS6KA2 SH2B1 SLC2A4RG SMYD2 SP140L SRI SRSF5 TAF6L TARBP1 TARBP2 TCEA2 THUMPD2 TMC6 TMC8 TRMU TTC39B TUBG2 TUT1 UCKL1 UHRF2 WDR73 YTHDC2 ZCWPW1 ZNF133 ZNF573 ZNF594 ZNF789 ZRANB2

Column: JEM_20190185_TableS1.xlsx-Table_S9-Unnamed_80
Caption: Tables S1-S9 (XLS)
Genes (70): ADAM15 AHNAK ATP5F1B BCAP31 CASZ1 CEP135 CEPT1 CERS5 CLTB COX7A2 CRBN CRYL1 CSNK2B DGUOK DUSP16 ENO1 FCHSD2 FDFT1 FIBP GDI2 GFOD1 GHITM GLYATL2 GOLGA2 GSTP1 HIPK2 LARP4B LIN54 LMNB2 LPCAT1 MMGT1 MOB3C MTMR14 NDUFA1 PAF1 PEF1 PPP1R14A PTK2 RNF41 RSU1 SEC61B SLC18B1 SLC8B1 SLX4 SMU1 SPINT2 SSBP2 STARD8 STYXL1 SURF1 SYPL1 TAX1BP1 TBC1D13 TDG TICAM1 TIMM17B TINF2 TMEM208 TMEM216 TNF TOR3A TRAPPC1 TTC1 VCP VPS72 VRK3 WDR83OS ZNF613 ZNF784 ZSWIM1

Column: JEM_20190185_TableS1.xlsx-Table_S9-Unnamed_81
Caption: Tables S1-S9 (XLS)
Genes (31): ADGRE3 ANP32A BEST1 DNAJC3 FCHO2 GLDN HDAC4 HIPK3 HSPA1A MBOAT2 MSRB3 MTMR3 NABP1 NFAM1 NFE2 PDZD8 PPP4R1 QTGAL RBP7 RCVRN REPS2 RNF144B RTN3 SHKBP1 SLC31A2 SLCO3A1 SLCO4C1 SORL1 TLR1 TMEM120A TMEM88

Column: JEM_20190185_TableS1.xlsx-Table_S9-Unnamed_82
Caption: Tables S1-S9 (XLS)
Genes (64): ACTR8 AEBP2 ALKBH1 ATP1B1 BAG5 C19orf12 C5orf24 CAPN7 CD2AP CISD1 CKAP2 CTBP1 DLL1 ECD EIF2A FBXO4 FRYL FUBP1 HSPA4 IFT25 INIP IVD JADE3 KPNA3 KRR1 LIG3 LIN7C MEAF6 MOCS2 MRPL36 NAA16 NAA25 NAA30 NPC1 OTUD6B PBRM1 PIBF1 PIGH PIGW PMS2 POLR1H PPWD1 PTPRO RBIS RFX5 RIOK1 RNF125 RNF8 RRP7A SLC10A7 SUCLA2 TASOR TRAPPC13 UBE2V2 UFM1 USP53 UTP18 VIRMA VPS35L XPO1 ZBTB21 ZNF184 ZNF426 ZNF627

Column: JEM_20190185_TableS1.xlsx-Table_S9-Unnamed_83
Caption: Tables S1-S9 (XLS)
Genes (48): ADCY3 ADGRE1 ADORA3 ANKRD34B BCL6 BMX C1QB C4BPA CACNA1E CD163 CD59 COL17A1 CYP1B1 DACH1 DYNLT5 ENTPD7 EXOSC4 FAM89A FGF13 GADD45A GALNT14 GK HGF ICAM1 IDI1 KRTAP19-6 LAIR1 LILRA5 LILRA6 LRRN1 MAP3K20 MAPK14 MERTK MPZ MUC1 NEDD4 OPLAH PFKFB2 PNPLA1 PPARG PSTPIP2 RALGAPA2 SERPINA1 SLCO4A1 SMPDL3A STOM UGCG UPB1

Column: JEM_20190185_TableS1.xlsx-Table_S9-Unnamed_84
Caption: Tables S1-S9 (XLS)
Genes (162): ADORA2A ADPRM ANKHD1 ANKRA2 APPL1 ARF4 ARL8B ASB8 ASXL2 BAG4 BCLAF1 BHLHE40 BIRC6 BMPR2 BRD10 BRD3 BTG1 C11orf68 C3orf38 CBLL1 CBX4 CCDC174 CCNK CDC37L1 CELF2 CEP350 CHD8 CHD9 CHKB CNTRL CYLD DNAL4 DOP1B DPP8 DSTYK EAPP EEIG2 EFCAB14 EHD4 ELMO1 ESCO1 ETFRF1 FAM13B GALNT1 GGNBP2 GGPS1 GIMAP8 GINM1 GMCL1 GMFB GPS2 GXYLT1 HELZ HNRNPH3 IFNAR2 ING2 INTS6 INTS8 ISG20L2 ITGB1 KANSL1 KCTD20 KLHL24 KYAT3 LEMD3 LPAR6 LSM14A MANBAL MAP3K1 MAP7D1 MAU2 MBNL1 MED30 METTL25 MGAT1 MIB1 MIDEAS MIS18BP1 MON2 MTM1 MYCBP2 MYL12A MYO9B NEMF NSL1 NUFIP2 OAT PDCD6 PIGA PIK3CG PLAGL2 PNISR PPP2R2A PPP4R3B PRKCB PTGER4 PUM2 RAB35 RC3H2 RCOR3 RELCH RFX1 RHEB RNF114 RNF138 RNF166 RNF40 RPAP3 SAP18 SARAF SCAMP1 SECISBP2 SEMA4D SF3B1 SFXN3 SH2B3 SH3KBP1 SLC31A1 SLC35A2 SLC36A4 SOAT1 SPEN SSR1 STK4 SULT1A3 TAF4 TBC1D15 TBC1D23 TCFL5 TENT2 THAP1 TLR7 TM2D3 TM7SF3 TMED7 TMEM131 TPK1 TRADD TRIM33 TSC22D2 TVP23B UBL3 UBLCP1 UBR5 UGP2 USP38 USP8 VPS29 VPS37A VPS37B VPS4B XPR1 YEATS2 YTHDC1 ZBED1 ZBTB20 ZFP91 ZNF12 ZNF18 ZNF274 ZNF581 ZNF654

Column: JEM_20190185_TableS1.xlsx-Table_S9-Unnamed_85
Caption: Tables S1-S9 (XLS)
Genes (60): ADAM17 ARF4 ARFIP1 ARMC8 CAPRIN1 DEGS1 FAM177A1 FAM241A FBXO3 FBXO7 FLT3 GLE1 GPD2 HSD17B11 HTRA2 IL6ST IP6K2 KMT5B LTAP1 MAD2L1BP MAPKAP1 MAX MED27 MGST1 MSMO1 MTNAP1 NAT1 NLRC5 NSF PAFAH1B2 PGAM4 PGGT1B PIK3R5 PLEKHA2 PPM1A PPP2R2D PRPF40A QKI RBM41 RNPC3 RPP25L S100PBP SAP30 SCP2 SEC23A SLC25A20 SNX12 SPCS3 SRP54 TATDN3 TCAIM TRAPPC13 USP22 VAMP4 VRK3 WASHC2C WBP1L WDR47 YWHAB ZNF493

Column: JEM_20190185_TableS1.xlsx-Table_S9-Unnamed_86
Caption: Tables S1-S9 (XLS)
Genes (31): ARAF BRD4 CAPNS1 CDIPT E2F4 FTL GDPD5 HBA2 HECTD3 HPCAL1 IRF3 MAP2K2 MED16 MFSD12 NUCB1 OAZ1 POLD4 POLR2J POP7 RAB5B RGS14 SEC14L1 SH3BGRL SH3BGRL3 SLC10A3 ST3GAL1 TMEM184B UBA52 UNC45A WASF2 ZFAND3

Column: JEM_20190185_TableS1.xlsx-Table_S9-Unnamed_87
Caption: Tables S1-S9 (XLS)
Genes (10): DENND5B FKBP11 GAS6 ITM2C JSRP1 PHGDH POU2AF1 SLC25A4 TNFRSF13B UCHL1

Column: JEM_20190185_TableS1.xlsx-Table_S9-Unnamed_88
Caption: Tables S1-S9 (XLS)
Genes (40): ANAPC1 BRAF BRD4 CA2 CDC42BPA CLIC2 CTSE DENND1A ENTPD5 EPOR FAH FAM20B FHDC1 FOXO3 FURIN GLRX5 GNA12 HBB IGF2 KLC3 MFHAS1 MPP1 PAQR9 PCSK1N POMGNT2 PPDPF PPP1R9B RAB11B RALBP1 RFX3 SMOX SNX15 TAB3 TAL1 TBC1D25 TMC5 TPM1 UBE2E3 UBE2H WNK1

Column: JEM_20190185_TableS1.xlsx-Table_S9-Unnamed_89
Caption: Tables S1-S9 (XLS)
Genes (48): AFG2B ARHGEF2 ARSD BANP BSDC1 CANT1 DAZAP2 DYNLRB1 ELF2 EPS15 GPBP1 GTF2B H3-3A HLA-B HS1BP3 HTRA2 INHBB ITFG1 JKAMP MTMR4 NECAP1 OGFR PHIP POFUT2 POLR2A PSME1 RAB37 RSBN1L RTF2 RYBP SCYL3 SDHB SMG7 SP2 SPAG9 STAT5A SUPT20H TACC1 TAOK1 TBPL1 TMEM59 TXNL4B UBASH3B UBE3B UPF2 ZFAND5 ZNF148 ZSWIM8
